Source: Rummagene, which extracts columns of genes from supplementary tables. Genes are given as human symbols even where the study used another organism, and not in the table's order.

Genes (35): AGR2 ANXA2 ANXA5 ARHGDIA CALU CDK10 CTSB CTSD ENO1 FTL HNRNPD HSPA8 KRT1 KRT18 KRT19 KRT8 LMNA NAMPT NUDT5 PCNA PDHX PRDX6 PSMA3 PSMB2 PSMB4 PSMC3 RCN1 SEPTIN11 SLC25A24 SQOR TALDO1 TGOLN2 UBE2K VIM YWHAB
Column: v1.xml-Table_2-Symbol

Paper: PMC3541941
